Source: Rummagene, which extracts columns of genes from supplementary tables. Genes are given as human symbols even where the study used another organism, and not in the table's order.

Genes (15): B4GALNT4 CD7 DDIT3 EGR1 MMP11 MMP15 MMP17 PRKCA PRKCZ SCT SMYD3 TAS1R3 TIMP3 TP73 TRPA1
Column: 1741-7007-9-31.nxml--Gene
Caption: A recent study has reported that phosphorylation of DNMT**1**  List of identified genes selected among active regionsTAS1R3PRKCZTP73SMYD3EGR1TRPA1B4GALNT4SCTDDIT3MMP17MMP15PRKCACD7LGAL7MMP11TIMP3

Genes (2082): A1BG ABCA1 ABCA2 ABCA7 ABCB1 ABCC5 ABCC8 ABCD1 ABCG4 ABHD1 ABHD12 ABHD16A ABHD17A ABLIM2 ACACA ACAP2 ACAP3 ACBD4 ACHE ACOT6 ACOT7 ACSL1 ACSL3 ACTB ACTL7A ACTL7B ACTN3 ACVRL1 ACY1 ADAM12 ADAMTS13 ADAMTS15 ADAMTS17 ADAMTSL3 ADAMTSL5 ADAP1 ADARB1 ADARB2 ADCY1 ADCY4 ADCY5 ADCY9 ADD1 ADD3 ADGRA1 ADGRA2 ADGRD1 ADGRL1 ADM2 ADPRHL1 ADRA2A ADRA2C ADRB1 ADRM1 ADSS1 AFAP1 AFAP1L2 AFG2B AGAP3 AGFG1 AGO1 AGO3 AGPAT3 AHNAK2 AIFM1 AKAP1 AKAP12 AKAP17A AKT1 AKT1S1 ALDH1A2 ALDH1A3 ALG12 ALPP ALX3 ALX4 ALYREF AMH AMIGO3 AMPD2 AMPD3 ANAPC11 ANAPC2 ANGPT2 ANKH ANKMY1 ANKRD16 ANKRD27 ANKRD30B ANP32A ANP32B ANXA11 AP1AR AP1S1 AP2A1 AP2A2 AP4M1 APEH APLP2 APOBEC2 APOC1 APOE APPL1 APRT ARF1 ARHGAP20 ARHGAP21 ARHGAP29 ARHGAP45 ARHGAP5 ARHGDIA ARHGDIG ARHGEF10 ARHGEF17 ARHGEF25 ARHGEF7 ARID1B ARID3A ARL4C ARL8A ARRB2 ARRDC1 ARRDC2 ARSB ARVCF ARX ASB6 ASCL2 ASL ASMT ASMTL ATAD3A ATAD3B ATL2 ATP10A ATP13A1 ATP13A2 ATP13A3 ATP1A3 ATP1B1 ATP2A2 ATP5F1D ATP5MC2 ATP6V0B ATP6V0E2 ATP9B ATPAF1 AURKA AVPR1A AXIN1 AXIN2 AXL B3GALT6 B3GAT3 B3GNT3 B3GNT5 B4GALNT1 B4GALNT2 B4GALT2 B4GALT5 B4GALT6 BACH2 BAD BAHD1 BAIAP2 BAIAP3 BARHL1 BARHL2 BARX1 BARX2 BAZ1B BBC3 BCAP31 BCAR1 BCAS3 BCAS4 BCKDK BCL11B BCL2L12 BCOR BDKRB1 BEND2 BEST1 BGLAP BIVM BLVRB BMAL2 BMF BMP2K BMP4 BMP8A BMP8B BNIP3 BOC BOK BRD4 BRDT BRSK2 BRWD1 BSCL2 BSG BSPRY BTBD3 BTG4 BTN1A1 BZW1 C18orf21 C19orf25 C1QB C1QTNF5 C1S C1orf35 C20orf144 C20orf96 C22orf15 CA4 CAB39 CABCOCO1 CABLES2 CACFD1 CACNA1D CACNA1F CACNA1G CACNA1H CALML6 CALY CAMK2B CAMK2G CAMKK1 CAMLG CAMP CAMTA1 CAPN10 CAPN15 CARD14 CARD19 CARD9 CARM1 CASKIN1 CASKIN2 CASR CBFA2T3 CBFB CBS CBX3 CCDC183 CCDC22 CCDC3 CCDC62 CCDC88C CCM2 CCNA1 CCND1 CCNF CCNK CCR10 CCT8L2 CD14 CD300LG CD38 CD7 CD99L2 CDC14B CDC34 CDC42BPB CDC42EP3 CDC45 CDC50B CDCA4 CDH1 CDH13 CDH15 CDH4 CDHR5 CDK10 CDK11B CDK13 CDK2AP1 CDK5R2 CDK5RAP1 CDKL5 CDT1 CDV3 CDYL CDYL2 CEBPA CEBPD CEBPG CELF2 CELSR1 CELSR2 CEP43 CERK CES2 CETN1 CFAP46 CFAP92 CFD CFL1 CFTR CGB7 CGB8 CGREF1 CHAD CHAMP1 CHAT CHCHD1 CHCHD10 CHDH CHFR CHKA CHMP1A CHMP2A CHRDL2 CHRM1 CHRM4 CHRNA3 CHRNA7 CHRNB4 CHRNE CHST1 CHST12 CHST3 CHSY1 CHTF18 CIAO2B CIB2 CIMAP1D CIRBP CITED4 CIZ1 CKAP2 CKAP4 CLBA1 CLDN5 CLIC1 CLIC4 CLIC6 CLK2 CLK3 CLN8 CLP1 CLUL1 CNGA4 CNKSR2 CNMD CNN2 CNNM3 CNNM4 CNOT6L CNOT8 CNTNAP1 COG7 COG8 COL15A1 COL18A1 COL26A1 COL2A1 COL5A1 CORO1A CORO2A COX4I1 CPA1 CPT1C CRACD CREBBP CREG2 CRELD1 CRIP1 CRIP2 CRMP1 CRTAP CRYL1 CSNK1G2 CSPG5 CSRNP1 CSTF1 CTBP1 CTBP2 CTCF CTDP1 CTDSP1 CTDSPL CTIF CTNS CTSA CTSD CTSF CTXN1 CUL1 CUX1 CXADR CXXC5 CYB5A CYC1 CYFIP2 CYGB CYP1B1 CYP26A1 CYP26C1 CYP2D7 CYP2E1 DACT1 DACT2 DAP DAPK3 DAZAP1 DBN1 DCBLD1 DCDC2 DCHS1 DCTD DCTN2 DCUN1D2 DDAH2 DDIT3 DDX4 DDX51 DDX54 DEAF1 DECR2 DEGS1 DGAT1 DGCR2 DGKH DGKQ DGKZ DHDDS DHX34 DHX58 DIDO1 DIO3 DIP2C DKC1 DLG5 DLK1 DLL1 DLX1 DLX4 DMRT1 DMRT2 DMRT3 DMRTA1 DMRTA2 DMRTC2 DNAAF2 DNAJA4 DNAJB8 DNAJC10 DNAJC4 DNAJC5 DNASE1L1 DNASE2 DND1 DNMT3L DOC2A DOLK DPAGT1 DPEP1 DPH1 DPH2 DPH7 DPYSL2 DPYSL4 DRD1 DRD4 DRD5 DTNA DTX3 DUSP21 DUSP22 DUSP3 DUT DVL1 DYNC1H1 DYNLT3 DYRK2 E2F1 E2F5 E4F1 EBF1 ECEL1 ECHDC3 ECHS1 EDARADD EEF1A2 EEFSEC EFCAB14 EFEMP2 EFHD1 EFNB2 EFR3B EGFR EGLN2 EGR1 EGR3 EGR4 EHBP1 EHD4 EHMT1 EI24 EIF1AX EIF2B4 EIF3B EIF3D EIF3I EIF3J EIF4ENIF1 EIF5A ELANE ELAVL3 ELK1 ELK4 ELMO1 ELOA ELOA2 ELOVL2 ELOVL5 ELP1 EME2 EMILIN1 EMILIN3 EMP2 EMX1 EN2 ENDOG ENPP3 ENTR1 ENTREP3 EOMES EP400 EPB41L4B EPHB2 EPHX3 EPN1 EPN2 EPS8L1 ERAP1 ERBB2 ERRFI1 ESR1 ESRRA ESS2 ETFB EVA1C EVX1 EXOC2 EXOC3L2 EXOC6 EZH2 F7 FAIM FAM117B FAM153A FAM156A FAM174C FAM193A FAM20C FAM234B FAM241B FAM50B FAM78A FANCA FANCE FARP2 FASN FASTK FAXDC2 FBF1 FBH1 FBLN1 FBP1 FBXL16 FBXL18 FBXL19 FBXL8 FBXO24 FBXO34 FBXO46 FCER2 FCGR2A FCHO1 FDXR FEM1A FFAR2 FFAR4 FGF22 FGF3 FGF8 FGFR1 FGFR3 FGFR4 FGFRL1 FKBP2 FKBP4 FKBP6 FLI1 FLT4 FLVCR1 FN3K FN3KRP FNDC3A FOLR2 FOSL2 FOXA1 FOXD1 FOXD4 FOXD4L1 FOXD4L4 FOXE1 FOXE3 FOXF1 FOXG1 FOXH1 FOXK1 FOXO3B FOXP4 FRAT2 FRYL FSCN1 FSTL3 FSTL4 FTH1 FTHL17 FUT3 FUT6 FUT7 FXYD3 FZD1 FZD2 FZD5 FZD7 FZD9 FZR1 GAA GABBR2 GABRB3 GABRR2 GAD2 GAGE1 GAGE4 GAGE5 GAGE6 GAGE7 GAGE8 GAL3ST1 GAL3ST2 GAL3ST3 GALNS GALNT7 GALNT9 GALP GALR1 GALR3 GAREM1 GARNL3 GAS1 GAS6 GATA2 GATA4 GATA6 GATAD2A GATD3 GBE1 GBGT1 GBX2 GCAT GCDH GCNA GCNT2 GDF10 GDNF GEMIN4 GET4 GFER GFI1 GFPT2 GGT5 GGTLC2 GHSR GID8 GIGYF1 GIGYF2 GIPC1 GIPC3 GJA3 GJA5 GJB2 GJC2 GLI4 GLIS2 GLOD4 GLS2 GLYCTK GMEB2 GMIP GMPPB GNA12 GNA14 GNAL GNAQ GNAS GNAT2 GNB1 GNB1L GNG7 GNPTG GOLGA3 GORASP2 GP1BB GP5 GPAA1 GPATCH1 GPC1 GPC3 GPC4 GPER1 GPR12 GPR142 GPR146 GPR27 GPR35 GPR45 GPR6 GPR62 GPRIN2 GPS2 GPSM1 GPSM2 GPX4 GRAMD1A GRB10 GRB7 GREB1L GRHL1 GRID1 GRIK5 GRIN1 GRIN2C GRIN2D GRINA GRK2 GSC GSC2 GSDMD GTPBP1 GTSE1 GUK1 GYS1 H1-3 H1-5 H2AC14 H2AC15 H2AC16 H2AC25 H2AC7 H2AC8 H2AJ H2AX H2BC14 H2BC15 H2BC26 H3-4 H3C11 H3C4 H3C6 H4C11 H4C12 H4C13 H4C16 H4C4 H4C5 HABP4 HACD1 HAND2 HAPSTR1 HARS1 HBA1 HBA2 HBM HBQ1 HBZ HCN2 HCN3 HDAC4 HDAC5 HECA HES6 HHEX HIC1 HIP1R HIRA HIRIP3 HK1 HLA-DQB2 HLA-G HLF HMBS HMG20B HMGA1 HMGB3 HMGN2 HNF1B HNRNPA2B1 HNRNPD HNRNPUL1 HOOK3 HOXA1 HOXA10 HOXA11 HOXA13 HOXA2 HOXA3 HOXA4 HOXA7 HOXA9 HOXB2 HOXB3 HOXB5 HOXB6 HOXB9 HOXC11 HOXC12 HOXC4 HOXC5 HOXC6 HOXD1 HOXD10 HOXD11 HOXD12 HOXD13 HOXD3 HOXD8 HOXD9 HPCAL1 HPN HRAS HS3ST3A1 HS6ST1 HS6ST2 HSD11B1L HSF2BP HSFX1 HSPA12A HSPA1A HSPA1B HSPA1L HSPA2 HSPA6 HSPB9 HTR7 HTRA1 HTRA3 HYPK ICAM1 ICAM4 ICAM5 ICMT ICOSLG IDH2 IDI1 IDUA IFITM1 IFITM2 IFITM3 IFNAR2 IFNGR2 IFT122 IGF2BP2 IGFALS IGFBP1 IL11 IL17B IL17RA IL17RB IL17RC IL4I1 ILF2 IMPA2 IMPDH2 INF2 ING2 ING5 INHBB INPP5A INPP5E INPPL1 INSM2 INTS15 IP6K1 IPO4 IQCN IQGAP1 IRAK1 IRF4 IRF9 IRS4 IRX2 IRX4 ISLR ITGA9 ITGAE ITGB5 ITPK1 ITPKA JAG1 JAG2 JAKMIP3 JOSD2 JPH3 KAT2A KAT8 KBTBD7 KCNA3 KCNA5 KCNA7 KCNC1 KCNC4 KCND1 KCND3 KCNF1 KCNG1 KCNG2 KCNG3 KCNG4 KCNJ11 KCNJ12 KCNJ3 KCNK12 KCNK16 KCNK17 KCNK4 KCNK5 KCNN1 KCNQ2 KCNS1 KCNS2 KCTD1 KDELR1 KDM1B KDM2A KDM6A KEAP1 KIAA1549 KIAA1614 KIF1A KIF1B KIF26A KIFBP KIFC2 KISS1R KLC1 KLF1 KLF12 KLF13 KLF16 KLF2 KLF5 KLF9 KLHDC4 KLHL2 KLHL36 KLK4 KMT2C KNDC1 KPNA3 KREMEN2 KRTAP5-8 LAMA1 LAMA5 LAMP1 LAP3 LATS2 LBX1 LCN10 LCN6 LDLRAD4 LETM1 LGALS7 LGALS8 LHPP LHX3 LHX6 LHX8 LIN7B LINS1 LLGL2 LMNB2 LMX1A LMX1B LNPEP LOXL2 LPAR2 LRBA LRCH2 LRFN1 LRFN4 LRG1 LRIG1 LRP5 LRPAP1 LRR1 LRRC14 LRRC3 LRRC4 LRRC4B LRRC8A LRRC8D LRRFIP1 LRSAM1 LSM14B LSM2 LTBP2 LTBP3 LTC4S LTK LUC7L LY6E LY6G5B LY6G5C LY6G6C LY6G6D LZTR1 MAB21L2 MACF1 MACROH2A1 MAEA MAF1 MAFA MAFB MAFF MAFG MAGEA4 MAMDC4 MAN1A2 MAN1B1 MAP3K1 MAP3K3 MAP3K9 MAPK11 MAPK12 MAPK8IP3 MAPKAPK5 MARK2 MATK MBD4 MBD6 MBTPS1 MC1R MCHR1 MCM4 MCM7 MCMBP MCPH1 MDK MECP2 MED16 MED26 MEIS2 MEST METAP1D METRN MEX3B MEX3D MFAP1 MFAP2 MFHAS1 MFRP MFSD12 MGAT2 MGAT3 MGAT4B MGAT5B MGLL MGRN1 MIB1 MICOS13 MIDEAS MIDN MIEN1 MIER2 MINK1 MIOX MIS12 MLC1 MLF1 MLLT6 MLNR MLST8 MLYCD MMP11 MMP15 MMP17 MMP28 MN1 MORC2 MORF4L1 MOSPD3 MPIG6B MPO MPP3 MPPE1 MPPED1 MPV17 MRAP MRGBP MRPL23 MRPL38 MRPL40 MRPL41 MRPL55 MRPS17 MRPS2 MRPS34 MRTFA MSC MSL3 MST1 MSX1 MT3 MTA1 MTA2 MTA3 MTHFD1L MTURN MUC1 MUC20 MUC4 MUC5B MUC6 MUS81 MVD MX1 MXI1 MYADM MYBPC2 MYCL MYH10 MYO10 MYO1B MYO1E MYO3A MYORG MYT1L MZF1 N4BP3 NACC2 NAE1 NALF2 NAMPT NANOGP8 NANOS3 NAP1L5 NARF NAV1 NCK2 NCOA2 NDRG4 NDST2 NDUFA13 NDUFB10 NDUFB7 NDUFS7 NECAB2 NECAB3 NEFM NEK6 NELFA NETO2 NEURL2 NEUROG2 NFE2L2 NFE2L3 NFIC NFIX NFKBIZ NFYA NHS NIP7 NIPA1 NIPA2 NISCH NKX2-1 NKX2-2 NKX2-3 NKX2-5 NKX3-2 NKX6-2 NLRP4 NLRP9 NME3 NME4 NMT2 NNT NOM1 NOP14 NOXO1 NPAS2 NPB NPBWR2 NPC1L1 NPM3 NPR1 NPRL3 NPTX1 NPTX2 NR1D2 NR2E1 NR2F6 NR3C2 NRTN NRXN2 NSD1 NSMF NT5M NTF3 NTF4 NTMT1 NTN1 NTN3 NTSR1 NUBP2 NUDT11 NUDT14 NUDT16L1 NUDT8 NUP188 NUP62 OARD1 OAZ1 OBSCN OGA OGFR OGT OLIG2 ONECUT1 ONECUT2 OPRD1 OPRL1 OR2A4 OSBPL2 OSGIN1 OSR1 OSR2 OTOP1 OTUD1 OTUD4 OTX1 OTX2 OVCA2 OVOL1 OXCT2 OXR1 P2RX5 P2RY8 P4HB PAIP1 PALM2AKAP2 PANK4 PANX2 PAOX PAPLN PAQR4 PAQR6 PAQR9 PARP16 PATZ1 PAX1 PAX3 PAX5 PAX9 PAXBP1 PAXIP1 PC PCBD2 PCBP4 PCDH1 PCDH17 PCDH19 PCDH7 PCDH8 PCDHA1 PCDHA10 PCDHA11 PCDHA12 PCDHA13 PCDHA2 PCDHA3 PCDHA4 PCDHA5 PCDHA6 PCDHA7 PCDHA8 PCDHA9 PCDHAC1 PCDHB10 PCDHB11 PCDHB12 PCDHB13 PCDHB14 PCDHB15 PCDHB16 PCDHB2 PCDHB3 PCDHB4 PCDHB5 PCDHB6 PCDHB7 PCDHB8 PCDHB9 PCDHGA1 PCDHGA10 PCDHGA11 PCDHGA12 PCDHGA2 PCDHGA3 PCDHGA4 PCDHGA5 PCDHGA6 PCDHGA7 PCDHGA8 PCDHGA9 PCDHGB1 PCDHGB2 PCDHGB3 PCDHGB4 PCDHGB5 PCDHGB6 PCDHGB7 PCIF1 PCNP PCOLCE PCSK4 PCSK6 PCYT2 PDCD2 PDE4C PDE4D PDE8B PDF PDGFB PDGFRA PDIA2 PDK3 PDLIM2 PDPK1 PDS5B PDSS2 PDXK PDXP PDZD8 PEG10 PELP1 PEMT PFKP PGR PGRMC2 PHF10 PHF12 PHF2 PHIP PHPT1 PHTF1 PHYHD1 PIAS4 PIDD1 PIERCE1 PIEZO1 PIGZ PIK3AP1 PIM3 PIP4K2A PITPNA PITX2 PIWIL4 PKD1 PKDREJ PKMYT1 PKN1 PKP3 PLAAT1 PLAGL1 PLAGL2 PLCD3 PLCG1 PLD2 PLEKHA2 PLEKHF1 PLEKHF2 PLLP PLP2 PLPP2 PLTP PLXND1 PMAIP1 PMF1 PMM2 PMPCA PMS2 PNKP PNMA2 PNMA6A PNPLA2 PNPLA7 POFUT4 POGLUT2 POLE POLR1G POLR2E POLR2I POLR3D POLRMT POU3F2 POU4F1 POU4F3 POU6F1 PPARG PPIE PPP1R12C PPP1R13B PPP1R14A PPP1R14B PPP1R15B PPP1R26 PPP1R36 PPP1R9A PPP1R9B PPP2R1A PPP2R3B PPP2R5A PPP4R1 PPP4R2 PPP4R4 PPT2 PRDM12 PRDM13 PRDM14 PRDM15 PRDM16 PRDM2 PRDM8 PRDX5 PRICKLE3 PRIMA1 PRKAA2 PRKACA PRKAG2 PRKAR1B PRKCA PRKCB PRKCG PRKCZ PRKD1 PRKDC PRKX PRMT1 PRNP PROSER2 PRPF6 PRPH PRRT1 PRSS12 PRTN3 PSMA7 PSTPIP2 PTBP1 PTCH1 PTGDR2 PTGER1 PTGER4 PTGES2 PTGIS PTHLH PTK6 PTK7 PTOV1 PTPN11 PTPN7 PTPN9 PTPRA PTPRE PTPRJ PTPRM PTPRN2 PUF60 PURA PURB PUS1 PVR PWP2 PXDC1 PXDN PXMP2 PYCR1 PYDC1 PYY QKI QNG1 QSOX2 R3HDM4 RAB11FIP3 RAB11FIP4 RAB26 RAB33A RAB33B RAB3A RAB40B RAB5C RABEP1 RABGAP1 RABL6 RAD54L RAD54L2 RAI1 RALBP1 RALGAPA1 RALGPS2 RANBP17 RAP1B RASA3 RASD2 RASGRP1 RASIP1 RASL12 RASSF4 RASSF7 RBAK RBBP8NL RBM10 RBM14 RBM24 RBM38 RBMS1 RBMXL2 RBP3 RBP7 RCAN3 RCE1 RCOR1 RCOR2 REC8 RECQL4 REEP6 RELN RELT RER1 REST RETN REV1 REV3L REXO1 REXO4 RFX4 RGS11 RGS12 RGS19 RGS7 RHOB RHPN1 RIOX1 RIOX2 RIPK1 RIPK3 RNF123 RNF126 RNF151 RNF152 RNF166 RNF19B RNF213 RNF216 RNF26 RNF32 ROM1 RORC RP2 RPH3AL RPL10 RPL12 RPL28 RPL36 RPL36AL RPL6 RPL7A RPL8 RPLP2 RPP25 RPS15 RPS2 RPS6KA2 RPUSD1 RRAD RREB1 RRP1B RRP9 RTEL1 RTL8C RTN3 RUNDC3A RUNDC3B RUNX1 RUVBL2 RYR2 S1PR4 S1PR5 SALL3 SALL4 SAMD10 SANBR SAPCD2 SATB2 SBNO2 SCAMP3 SCML1 SCN1B SCN3B SCNN1D SCO2 SCRT1 SCT SDC2 SDF4 SDHA SEC14L1 SEC16A SEC24C SECTM1 SELENOW SEMA3F SEMA4C SEMA4F SEMA6B SEPHS1 SEPTIN2 SEPTIN3 SEPTIN5 SERP2 SERPINB9 SERPINE2 SERTAD4 SETD3 SF3A1 SF3A2 SF3B2 SFMBT1 SFMBT2 SFRP1 SFRP2 SFXN1 SGCE SGSM2 SGTA SH2D3C SH3BP1 SH3BP2 SH3BP4 SH3GLB1 SHANK3 SHC2 SHCBP1 SHH SHPK SIRT7 SIVA1 SKI SKIL SLBP SLC10A4 SLC11A1 SLC12A2 SLC12A7 SLC13A3 SLC15A3 SLC16A11 SLC16A13 SLC16A3 SLC17A9 SLC18A3 SLC20A2 SLC22A15 SLC22A3 SLC25A39 SLC26A11 SLC26A2 SLC2A4 SLC2A8 SLC30A3 SLC30A4 SLC30A9 SLC35E1 SLC35E2B SLC37A1 SLC38A4 SLC39A11 SLC44A2 SLC4A2 SLC5A10 SLC5A5 SLC66A2 SLC6A18 SLC6A19 SLC6A8 SLC71A1 SLC75A1 SLC7A10 SLC9A2 SLC9D1 SLCO3A1 SLCO4A1 SLIT3 SLITRK5 SMAD2 SMAD5 SMARCA2 SMARCC1 SMARCD2 SMARCE1 SMG5 SMG6 SMN1 SMOX SMS SMURF1 SMYD3 SNAPC2 SNAPC4 SND1 SNN SNRK SNRNP70 SNRPN SNTA1 SNURF SNX14 SNX24 SNX8 SORBS3 SOX1 SOX14 SOX17 SOX18 SOX21 SOX3 SOX9 SP8 SPATA20 SPATA25 SPATS2L SPEN SPG7 SPHK1 SPIDR SPINT2 SPIRE2 SPMIP6 SPOUT1 SPSB3 SPTBN4 SRCIN1 SRD5A1 SRF SRMS SRPK1 SRRT SRSF2 SRSF6 SRSF8 SRSF9 SS18L1 SSBP3 SSBP4 SSH1 SSH2 SSH3 SSNA1 SSU72 STAB1 STAG1 STAT5A STK11 STK25 STK32B STK38L STMN3 STRADA STRIP1 STXBP1 SULT1A1 SUMO3 SUN1 SURF1 SURF2 SURF4 SUSD6 SYN2 SYN3 SYNGR2 SYNGR3 SYT15 SYT3 SZT2 TACSTD2 TADA2A TAF4B TAF6 TAF7L TAL1 TALDO1 TAS1R3 TBC1D10A TBC1D13 TBC1D14 TBC1D16 TBC1D2 TBC1D22A TBCB TBCD TBKBP1 TBL1X TBL3 TBX10 TBX2 TBX4 TBX6 TBXA2R TBXT TCEA2 TCERG1L TCF12 TCF3 TCF7 TCF7L1 TDRD6 TECR TEDC1 TEF TERF2 TERT TEX264 TFAP2A TFAP2C TFDP3 THAP7 THAP8 THBD THBS3 THOP1 TIGAR TIMM13 TIMM44 TIMP2 TIMP3 TINCR TK1 TKT TKTL1 TLCD3A TLE1 TLE2 TLE4 TLX3 TM4SF5 TM9SF3 TMC6 TMC8 TMCO6 TMED7 TMEM131L TMEM181 TMEM185A TMEM190 TMEM26 TMEM74B TMIE TMPO TMPRSS9 TMUB1 TNKS2 TNNT3 TOMM40 TOR2A TP53I3 TP53TG3 TP73 TPD52L2 TPGS1 TPM4 TPMT TPPP3 TPRN TPSD1 TPT1 TPTE TRABD TRADD TRAF1 TRAF2 TRAF3 TRAF7 TRAPPC10 TRAPPC2L TRAPPC5 TRARG1 TREX2 TRH TRHDE TRIB3 TRIM11 TRIM17 TRIM41 TRIM46 TRIM47 TRIM50 TRIM54 TRIM64 TRIM7 TRIM74 TRMT1 TRMT112 TRMT9B TRPA1 TRRAP TSEN2 TSEN54 TSHZ3 TSPAN5 TSPAN9 TSSK2 TSSK3 TSSK6 TTC6 TUBGCP5 TWIST1 TXLNG TXNDC15 TXNDC16 TXNDC5 TXNL4A TXNRD1 TYMS U2AF2 UAP1L1 UBA1 UBAC1 UBE2E3 UBE2F UBE2M UBE2N UBE2O UBE2R2 UBE3A UBE3C UBTF UBXN2A UCKL1 UCN UGCG UIMC1 ULBP1 UNC50 UPB1 UPF1 UPF3A UPP1 UQCR11 URI1 USHBP1 USP14 USP17L2 USP3 USP4 UTF1 UTS2R UVSSA UXT VARS2 VEGFB VENTX VGF VHL VIPR2 VPS16 VPS26C VPS36 VPS4A VPS9D1 VSTM2L VSX1 WASF3 WASHC4 WDR31 WDR33 WDR37 WDR6 WDR62 WDR89 WDR97 WFDC2 WFIKKN1 WIF1 WNK2 WNT1 WNT10B WNT3 WNT9A WRAP73 WSB2 WT1 WWP1 XCR1 XKR5 XPNPEP1 XPO4 XRCC3 XRN2 YBX2 YIF1A YY1 ZAR1 ZBTB1 ZBTB7A ZC3H3 ZC3H7A ZCCHC3 ZCWPW1 ZDHHC1 ZDHHC11 ZDHHC23 ZDHHC4 ZDHHC5 ZFAND5 ZFAT ZFP28 ZFP36 ZFPM1 ZFTRAF1 ZFX ZFYVE21 ZHX1 ZIC1 ZIC2 ZIC4 ZIC5 ZKSCAN7 ZMYM2 ZMYND19 ZNF132 ZNF146 ZNF154 ZNF205 ZNF22 ZNF256 ZNF274 ZNF276 ZNF283 ZNF318 ZNF324 ZNF331 ZNF354B ZNF384 ZNF454 ZNF469 ZNF471 ZNF497 ZNF503 ZNF517 ZNF524 ZNF540 ZNF579 ZNF584 ZNF596 ZNF598 ZNF638 ZNF639 ZNF7 ZNF79 ZNF84 ZNG1B ZNRF2 ZPR1 ZSWIM1 ZSWIM8
Column: 1741-7007-9-31-S1.XLS-Genes-Gene_Name
Caption: A recent study has reported that phosphorylation of DNMT**1**  Additional file 1ChIP-on-Chip results. This Excel file contains the results of the ChIP-on-chip analysis. The file contains the following three sheets: the Interval sheet, which lists genomic segments where signals or P-values are above the threshold, the active regions, which lists genomic regions containing one or more Intervals, and the gene sheet, which lists all genes that have Intervals within the chosen GeneMargin. Genes can have more than one Interval within the GeneMargin. The GeneMargin is the chosen distance upstream and downstream of a gene that determines whether an Interval is associated with that gene. GeneMargins are typically set to 10,000 bp, that is, any Interval within 10,000 bp upstream or downstream of a gene is counted as being associated with that gene  Click here for file

Paper: PMC3118390
